Gene lists read by software from the paper's tables and supplementary files (Rummagene). Names were converted to human gene symbols, whatever the organism studied; row order is not kept.

Genes (23): MMP26 MMP2 MMP27 MMP10 MMP8 MMP28 MMP23B MMP3 MMP13 MMP9 MMP7 MMP1 MMP17 MMP14 MMP21 MMP19 MMP11 MMP24 MMP20 MMP12 MMP25 MMP16 MMP15
Column: v1.xml-TABLE_I-Unnamed_0

Paper: PMC6440477
